Gene lists read by software from the paper's tables and supplementary files (Rummagene). Names were converted to human gene symbols, whatever the organism studied; row order is not kept.

Genes (11): NOTCH2, IRF9, NOTCH1, STAT3, PRDM1, SATB1, FOS, NFATC1, STAT4, TBX21, NFKB1
Column: KONI_A_2376782_SM0264.docx-3-Gene

Paper: PMC11232637
